Paper: PMC4658056
Gene lists read by software from the paper's tables and supplementary files (Rummagene). Names were converted to human gene symbols, whatever the organism studied; row order is not kept.

Column: ppat.1005288.s025.xlsx-Sheet1-Unnamed_0
Caption: criteria generated a list of 65 proteins that presented profiles that suggest active degradation (**S7 Table**)  Human genes that present expression profiles suggesting degradation during HCMV infection.The third to ninth columns present the protein abundance measurements along HCMV infection taken from [12]. The tenth, eleventh and twelve columns give the slope, Y Intercept and R2 values of the calculated linear regression for protein expression, respectively. The thirteenth to seventeenth columns present the normalized footprint densities along infection. The eighteenth to twentieth columns give the slope, Y Intercept and R2 values (respectively) of the calculated linear regression for translation at the first 4 time points.(XLSX)  Click here for additional data file
Genes (65): AAK1, ADD1, ADK, AKR1B1, ALS2, AP3B1, AP3D1, APPL1, BKGD, BTN2A1, BUB1, C5orf24, CAB39L, CARNMT1, CCNA2, CDC37, CDK2, CHEK1, CHUK, CKAP2L, CLASP2, CMPK1, CYB5R2, DGKA, DLGAP5, DYNC1I2, DYNC1LI2, EFHD2, EIF4H, EPHB2, ERC1, EXOC5, FNTA, GAPVD1, HEATR5A, HERC1, HINT1, IGSF8, MTMR1, MTMR6, PANK4, PFN1, PGM1, PKN2, PLS1, PPM1A, PRKACA, PRKAR1A, PTGR1, RAP1GDS1, RBBP9, ROCK1, RPAP2, SCRN3, SGCB, SKIC8, SUGP2, SZRD1, TBC1D15, TBC1D9, TIPRL, TRIP10, TXNDC17, UBE2G1, WDR1

Column: ppat.1005288.s023.xlsx-Sheet1-Unnamed_0
Caption: criteria we obtained 731 transcripts that showed significant changes in their TE during infection (**S5 Table**)  Fold change in TE compared to the mock sample for human genes for which significant changes in TE were observed.(XLSX)  Click here for additional data file
Genes (711): AADAT, ABCA7, ABCC10, ACP6, ACTG1, ADAM33, ADAMTS5, ADAMTS6, ADARB1, ADAT3, ADGRL1, ADO, AGL, AHDC1, AKAP8L, AKAP9, AKNA, AKR7A2, ALDH3B1, ALPK1, AMIGO3, AMPD3, ANKRD26, ANLN, ANP32B, ANXA2, AP1G2, AP4E1, APBA2, APBA3, APC, API5, APOE, ARFGEF3, ARHGAP11A, ARHGEF2, ARHGEF28, ARID4A, ARL4D, ARRB2, ARRDC4, ARVCF, ATAD3B, ATAD5, ATF4, ATF5, ATG2A, ATP1A3, ATP6V0C, ATP6V0E2, ATRIP, ATXN7, AURKB, AUTS2, B3GALT6, BAZ1A, BCLAF1, BCORL1, BFSP1, BIRC5, BMAL1, BMS1, BNC1, BOD1, BRIP1, BRSK1, BRWD3, BTAF1, BTBD6, BTN3A1, BUB1, BUB1B, C12orf75, C18orf32, C6orf62, CA13, CAD, CAMK2N1, CAMTA2, CAPRIN2, CARD8, CARMIL1, CASP8AP2, CASP9, CBR4, CCDC136, CCDC142, CCDC186, CCDC69, CCDC77, CCNA2, CCNB2, CCR6, CCT8, CDC25B, CDC42EP5, CDCA2, CDK5RAP2, CDKN3, CDRT4, CDT1, CENPE, CENPF, CENPL, CENPU, CEP112, CEP120, CEP135, CEP15, CEP44, CEP55, CEP57, CERS1, CFAP410, CFH, CHD1, CHD2, CHEK2, CHRDL1, CIB2, CIP2A, CKAP2L, CLASRP, CLCN2, CLK4, CLOCK, CLSPN, CLSTN3, CNN2, CNTLN, CNTNAP1, CNTRL, COL5A3, COL7A1, COQ10A, CORO2B, COX7A2, CPAP, CPEB2, CPEB4, CRY2, CS, CSNK2A3, CTU1, CYP2R1, DCLRE1C, DCP1B, DDX3Y, DDX6, DDX60, DDX60L, DENND1B, DEPDC7, DES, DHX35, DHX57, DHX58, DIAPH3, DLGAP5, DMKN, DMPK, DMWD, DNA2, DOCK4, DOCK6, DOCK9, DOHH, DPH5, DPY19L4, DRC8, DTX3, DYNC2I1, DYSF, E2F1, ECT2, EEF1D, EEF2, EIF1, EIF1AY, EIF2S3, EIF3E, EIF3F, EIF3L, EIF4A1, EIF5B, ELL2, ELMOD3, EML4, ENDOG, EP300, EPG5, EPHA4, ESCO1, ESRRA, ETV4, ETV7, EVA1A, EXO1, EXOSC6, EZR, FAM111A, FAM174C, FAM222B, FAM234B, FAM53B, FAM89B, FANCA, FANCD2, FANCG, FANCI, FANCM, FAU, FBXL14, FBXO2, FBXO5, FBXW7, FGD4, FGD6, FGFR3, FGFRL1, FHOD1, FIGN, FIRRM, FJX1, FMN1, FNBP4, FNDC1, FNDC4, FOXD1, FOXF2, FRG1, FRY, FSCN1, FSTL3, FUT4, FXR1, FZD2, FZD7, GATD1, GBP1, GBP3, GBP5, GCA, GEMIN5, GEN1, GIGYF1, GLI2, GLI3, GLIS2, GPR155, GRAMD4, GRK5, GSTCD, GTF2I, GTSE1, GUCY1B1, H2AX, H3-5, HADHA, HAUS7, HEATR5B, HELZ2, HERC3, HERC5, HES4, HES6, HEXD, HIC1, HIP1R, HJURP, HLA-B, HMMR, HNRNPC, HOXA9, HSP90AB1, HSPA14, HSPA8, HSPD1, HTR7, HUNK, HUWE1, HYCC2, IDO1, IFI44L, IFIT1, IGBP1, IL11, IL32, IL6, INO80D, INTS6, INTS6L, IPO4, IPO7, IPPK, IRF7, ITPK1, JAG1, JAK2, JARID2, JPH2, KATNAL1, KCNMB4, KCNQ5, KIAA0232, KIAA1191, KIAA1217, KIF11, KIF13B, KIF18A, KIF18B, KIF20B, KIF23, KIF2C, KIF3C, KLHL17, KLHL2, KLHL30, KNTC1, KRT10, LAMA5, LCLAT1, LDHB, LDLR, LENG8, LETMD1, LHPP, LIG1, LIMK2, LINS1, LMNB1, LOXL3, LRBA, LRP3, LRR1, LRRC1, LRRC45, LRRCC1, MAML3, MAN1C1, MAP1LC3B2, MAP3K1, MAP3K11, MAP3K4, MAP3K5, MAP4K2, MARCKS, MAST2, MAST3, MCM4, MCM7, MED23, MELTF, METRN, MGA, MICAL3, MIDN, MIF, MIPOL1, MIS18BP1, MKI67, MKKS, MMD, MMS19, MMS22L, MPHOSPH8, MPHOSPH9, MPST, MRPL45, MT2A, MTIF3, MTMR11, MTMR4, MUTYH, MXI1, MYBL2, MYL5, MYRF, MYSM1, N4BP2, N4BP2L2, NAA15, NACA, NAP1L1, NASP, NAV2, NCAPG, NCAPH, NCOA2, NDST2, NDUFAF8, NEO1, NEURL4, NKTR, NLE1, NLRC5, NOC3L, NOP53, NR2F6, NSUN6, NT5DC2, NT5DC3, NUF2, NUP210, NYNRIN, OAS3, ODF2L, OGT, OLFM2, OTUD3, P2RX7, PABPC1, PABPC4, PAGR1, PAN2, PARP10, PARP12, PARP14, PAXBP1, PBK, PCBP2, PCMTD2, PDS5B, PDZD2, PEX2, PFKFB2, PFKFB4, PGAP6, PGP, PHIP, PHKA2, PIGY, PIK3R3, PLCG2, PLEC, PLK1, PLK4, PNISR, POLA2, POLG2, POLR1E, POT1, POU2F1, PPAN-P2RY11, PPDPF, PPM1K, PPP1R12C, PPP2R2D, PRDM1, PRDM15, PRDM8, PROS1, PROSER1, PRPF39, PRR11, PRR14L, PRR16, PRR7, PSMD10, PSME3IP1, PTBP3, PTCH1, PTP4A1, PWWP2B, RAB11FIP1, RABGAP1L, RACK1, RAD18, RAD50, RAD54L2, RAD9A, RALGAPA2, RANBP6, RAPH1, RASEF, RBIS, RBM38, RBM39, RBM48, RBPJ, RCC1, RECQL, RECQL4, REL, RELL2, RET, RFX3, RHOBTB2, RIPOR3, RITA1, RMND1, RND2, RNPC3, RPL11, RPL14, RPL18, RPL22L1, RPL23, RPL27, RPL28, RPL30, RPL35A, RPL36, RPL37A, RPL38, RPL4, RPL8, RPLP2, RPS11, RPS13, RPS16, RPS19, RPS21, RPS23, RPS25, RPS4X, RPS4Y1, RPS5, RPS6, RSRP1, RTL8C, RTTN, RUBCN, S1PR3, SAMD11, SAMD9L, SANBR, SASS6, SAT1, SATB1, SATB2, SCAPER, SCUBE2, SEMA4D, SEPTIN4, SF3B1, SFSWAP, SH2D5, SHC2, SHPK, SHTN1, SIPA1L2, SIRPA, SKA3, SLC16A5, SLC18B1, SLC25A29, SLC25A5, SLC2A4RG, SLC4A11, SLC5A6, SLC6A8, SLC7A2, SLTM, SLX4, SMARCA2, SMC2, SMC3, SMG1, SMIM29, SMIM7, SNAPC5, SND1, SNRPF, SNTA1, SOCS2, SOX8, SOX9, SPAG5, SPDL1, SPICE1, SREBF1, SREK1, SREK1IP1, SRRM2, SRSF11, SSB, SSH2, ST3GAL2, ST3GAL3, STARD10, STARD4, STAT2, STIL, STK4, STOX1, SYNCRIP, SYNJ1, SYTL4, TACC2, TACC3, TANC2, TBC1D31, TBKBP1, TBX2, TCHP, TEPSIN, TESK2, THEM6, THOC2, TK1, TLE1, TLE3, TLE5, TM7SF2, TMEM128, TMEM129, TMEM158, TMEM204, TMEM250, TMEM44, TMEM54, TNRC18, TNRC6A, TOM1L1, TONSL, TOP2A, TOR1AIP2, TOX2, TPT1, TPX2, TRAPPC14, TRIM22, TRIP13, TRMT61A, TRNP1, TSLIG1, TSLIG3C, TTK, TTLL4, TUBG2, TUSC2, UBA52, UBE2T, UBN2, UBR2, UHRF1, ULK3, UQCRHL, USP35, USP7, USP9X, UTP14C, UTRN, VASP, VEGFB, VMA21, VPS13B, WBP4, WDR24, WDR62, WDR81, WSB1, WTIP, XAF1, XRN1, YBEY, YEATS2, YOD1, YTHDC2, ZBTB21, ZBTB34, ZBTB39, ZBTB40, ZBTB48, ZBTB7B, ZDHHC2, ZFAND2A, ZFP36, ZFYVE19, ZFYVE26, ZKSCAN8, ZNF10, ZNF117, ZNF121, ZNF20, ZNF211, ZNF224, ZNF232, ZNF25, ZNF250, ZNF251, ZNF266, ZNF277, ZNF280C, ZNF3, ZNF333, ZNF335, ZNF354A, ZNF358, ZNF385A, ZNF45, ZNF461, ZNF510, ZNF516, ZNF524, ZNF544, ZNF559, ZNF581, ZNF583, ZNF621, ZNF655, ZNF664, ZNF688, ZNF711, ZNF770, ZNF785, ZNF81, ZNF827, ZSCAN29, ZZEF1

Column: ppat.1005288.s024.xlsx-cluster1-Unnamed_3
Caption: interesting patterns of translation regulation but were only weakly enriched for particular biological process (**S6 Table**)  Enrichment analysis for the 5 clusters presented in Fig 3B, using Ingenuity. Each sheet presents the analysis of the indicated cluster.(XLSX)  Click here for additional data file
Genes (22): AKR7A2, APOE, ATF5, B3GALT6, COL5A3, DOHH, FBXO5, FGFRL1, H2AX, HELZ2, HLA-B, IDO1, IFIT1, LIMK2, MAP3K11, MT2A, NR2F6, PPP1R12C, RAD9A, RND2, SHC2, SOCS2

Column: ppat.1005288.s024.xlsx-cluster4-Unnamed_3
Genes (18): ACP6, APC, BMAL1, CLSPN, CS, DDX6, EEF2, FGFR3, HADHA, HSPD1, KIF11, LCLAT1, PABPC4, PFKFB2, RACK1, RPL11, RPS6, SLC25A5

Column: ppat.1005288.s022.xlsx-cluster1-Upstream_Regulator
Caption: pathways and upstream regulators in the different clusters are presented in S3 Table and **S4 Table**  Full upstream regulator analysis for the 10 clusters presented in Fig 2A using Ingenuity.Each sheet presents the analysis of the indicated cluster.(XLSX)  Click here for additional data file
Genes (45): AMH, AR, ATF3, BRCA1, CDC7, CDKN1A, CYP1B1, DPY30, E2F1, E2F3, E2F4, E2F6, EHF, EIF4G1, FMR1, FOLR1, FOXM1, FOXO1, FOXP3, HDAC9, HSF1, KAT2A, KDM5A, KDM5B, KMT2E, NEDD4, NR4A1, PAX8, PCM1, POLDIP2, RB1, RBL1, RBL2, RUVBL1, SIN3B, SMARCA2, SMARCB1, STUB1, TFDP1, TP53, TP63, TP73, TRAF2, TRRAP, UXT

Column: ppat.1005288.s022.xlsx-cluster3-Upstream_Regulator
Genes (184): A2M, ACTN4, ACVR2A, ACVRL1, ADAM15, AFAP1, APBA2, API5, APOL6, AR, ARF3, ARID1A, ATM, BACE1, BACE2, BCL3, BMI1, BMP10, BMP7, BMPR1B, BMPR2, BRAF, BRD7, BTG2, CBX2, CBX8, CCN2, CD44, CDC27, CDC73, CDCA2, CDH1, CDKN2A, CELF1, CKAP4, CLCA2, CREBBP, CTBP1, CTNNB1, CUZD1, DICER1, DNAJB4, DPY30, DVL1, EED, EGFR, EIF2AK3, ELAVL1, ELK1, EP300, EP400, ERBB2, ERN1, ETV5, EZH2, F2, F7, FGF2, FGFR3, FH, FHIT, FHL2, FLNA, FZD8, FZR1, GALNT3, GALNT6, GGA1, GSK3B, HDAC1, HDAC3, HIC1, HIF1A, HM13, HMGB1, HMOX1, HNF4A, HOXA9, HOXB13, IFI16, IFNG, IGFBP7, IL10, IL18, IL1RN, ITGA5, ITGA6, ITM2B, KHDRBS1, KLF5, LGALS3, LIN9, LUM, LY96, MAPK1, MDM2, MDM4, MMP9, MTA1, MTOR, MYC, MYOCD, MZF1, NEUROG1, NFATC2, NFE2L2, NFIX, NFYB, OSM, PADI4, PAK1, PAX5, PBRM1, PDLIM2, PGR, PIM1, PITX1, PKM, PLK1, PLPP3, POLR2A, PPARD, PRKCD, PSEN1, PSEN2, PSMC3, PTGES, PTTG1, PYHIN1, RAD9A, RARB, RBPJ, RELA, RLIM, RNF126, ROCK1, ROCK2, RPS6KB1, RTN1, RTN2, RTN3, RTN4, RUNX2, RYK, S100A10, S100A9, SBDS, SERPINF1, SIRT1, SMAD3, SMAD4, SMARCA4, SMARCB1, SNIP1, SNRNP70, SNRPA, SNW1, SOCS1, SORL1, SP1, SP3, SPDEF, SRC, SRF, SUZ12, TADA3, TERT, TFDP1, TGFB1, TGFB1I1, TIMP3, TNF, TNFSF10, TP53BP2, TP63, TWIST1, TWIST2, VCAM1, WNT16, WWC1, WWTR1, YAP1, YEATS4, ZBTB5

Column: ppat.1005288.s022.xlsx-cluster5-Upstream_Regulator
Genes (12): CREB3L1, CUL4B, E2F4, ELAVL1, FANCC, HIC1, HSF1, JUND, KDM5B, MYOC, NGFR, STAT3

Column: ppat.1005288.s022.xlsx-cluster6-Upstream_Regulator
Genes (53): ARRB2, ATF4, BCL11B, BCL2, BCL6, BCL6B, CAV3, CHD4, CLCA2, CPEB1, CPEB2, CYP1B1, DMPK, DNAJC3, EIF2AK2, EPO, ESR1, F2, FN1, FOXO3, ITGAV, ITGB3, JUNB, KDM5B, KLF2, LDB1, LMO2, MAGEA11, MAP3K5, MYC, NCOA4, NDRG1, PCSK9, PDLIM2, PIK3CB, PRDM5, PTPN11, PTPN6, RAPGEF3, RBP3, RECK, SBDS, SIRT1, SRSF3, TAF4, TCF3, TIMP2, TMSB4X, TNFSF10, TP53, TP73, TRADD, TRIM39

Column: ppat.1005288.s022.xlsx-cluster7-Upstream_Regulator
Genes (17): ASB9, BIRC2, E2F4, ELAVL1, ERN1, FDPS, HSF1, IL24, KDM5A, PRKRA, SMURF1, STAU1, TINCR, TOPORS, URI1, UXT, VTCN1

Column: ppat.1005288.s022.xlsx-cluster8-Upstream_Regulator
Genes (92): AGT, AR, BAHD1, BCL6, CABIN1, CAPNS1, CBL, CBX7, CCT5, CD82, CTNNB1, CXCL8, CYP27A1, DAB2IP, DCN, DDR1, DPAGT1, EGFR, ELK1, ENTPD5, F10, FANCC, FGF19, FGF21, FLI1, FOSL1, FUBP1, GATA4, GPBAR1, GSK3A, HAND2, HAS2, HGF, HIF1A, HLX, HMOX1, HNF4A, IGF1, IGFBP4, IL1B, ITGAV, KLB, L1CAM, LRP1, MITF, MLXIP, MYC, MYOCD, NEUROG1, NFIX, NKX3-1, NR1H2, NRXN1, PDGFRB, PDLIM2, PHLPP1, PHLPP2, PPARG, PRKCD, PRKCE, PRLR, PRR13, PRR5, RARA, RARG, RFX1, RHOA, RRM2, S100A14, SDR9C7, SENP1, SFRP1, SFTPA2, SLC2A1, SLPI, SMAD1, SMARCD3, SPDEF, SRF, SSH2, TBX5, TBXT, TCP1, TGM2, TLR7, TNC, TNF, TP53, TP63, TP73, YBX1, ZNF536

Column: ppat.1005288.s022.xlsx-cluster9-Target_molecules_in_dataset
Genes (14): ANGPTL4, CCL5, CXCL10, CXCL8, HAS2, HERC5, IFIH1, IFIT2, IL18BP, IL6, MX1, NR4A3, PMAIP1, SPP1
